Paper: PMC8051099
Gene lists read by software from the paper's tables and supplementary files (Rummagene). Names were converted to human gene symbols, whatever the organism studied; row order is not kept.

Column: 12884_2021_Article_3777.nxml--Host_gene
Caption: of all the circRNAs in umbilical cord blood exosomes. We assessed a total of 88,37**1**  The top 20 up-regulated and down-regulated circRNAs between PE patients and controlsNC- sample1CGALAMB1KRT19NAGPAGPLD1MPRIPSAT1NOTCH2PAQR5TOP3APPM1FZDHHC4MTCH1FAM116ACARM1EIF3IARIH1USPL1
Genes (18): NAGPA CGA NOTCH2 MPRIP GPLD1 LAMB1 USPL1 CARM1 ZDHHC4 KRT19 PPM1F DENND6A SAT1 EIF3I ARIH1 MTCH1 TOP3A PAQR5

Column: 12884_2021_3777_MOESM1_ESM.xlsx-Table_S2-Unnamed_8
Caption: Child Health Care Hospital and Wuxi Maternity and Child Health Care Hospital from September 20**1**  Additional file 1: Table S1 Clinical data for the GDM patients and normal controls. Table S2 GO enrichment analysis of the circRNA parental genes. Table S3 KEGG enrichment analysis of the circRNA parental genes. Table S4 Prediction of circRNA/microRNA interactions
Genes (202): ELOVL1 ZFTRAF1 MPRIP SPI1 FTSJ3 ZDHHC4 CAPRIN1 SPN ARIH1 EPB41 NDUFB10 KDM3A PLXND1 KIAA1328 CFAP251 PIKFYVE PMPCA DHRS1 WDR27 LAMB1 EIF3I HAGH PRPF6 AGRN COL4A1 GNAO1 MRPL28 GNB1 CNOT6L ACACA NFIA UBE2K EMP3 KIF2A CORO1C CYBB USPL1 ITGB1 USP53 NOTCH3 MTCH1 PARP6 PAQR5 TRMT2B TTI1 GSK3B USP11 WDTC1 ERI3 CSMD3 UBE4B ABR NOTCH2 DGCR8 ITGAL NIT1 FADS1 PRDX6 ATG2A USP45 MARK3 PHKG2 SLC25A26 CNOT3 TEX10 CCDC88C GPS2 WDR90 PFKFB2 MCM6 EPAS1 NAGPA ARHGAP26 NLRP1 MKNK2 GUSB GBF1 ANKRD52 CRIM1 ENO1 CNTFR GPBP1L1 ZNF608 LDB1 POLQ KRT19 GLB1 CLTC TBC1D13 COL6A5 RPS27 SMARCC1 ACSF3 SLC27A4 SLC30A7 NUP188 CHD8 CKAP5 ACVR1 SEC23B TUFT1 CCDC51 THBS3 ACTG2 CD151 MRC2 SAT1 DPYSL2 ESPL1 LRRC61 FAM53B RHOA FNBP1 TAGLN2 RPL9 RABGGTB PABPC1 VWF B2M AXL NCKAP1L CGA PLEC NCOR2 IPO13 MTRR NACC1 ALDOC ARHGAP29 ALAS2 MACROH2A1 DOCK8 SIRT3 TBCD SNCG PDPR CCDC47 SND1 RYR1 GRN CNTNAP1 CREBZF DYM TNPO2 ST6GALNAC6 TRAPPC6A ZNF443 PPM1F UNC119 MX1 RPS6KA4 SHC1 UBAC1 ELL ZDHHC2 PNKP CD37 PPP1R12A SLC20A2 CCNF TPRA1 ATAD3A GPLD1 UBR4 ITGB4 NCOA2 DHDDS TRAF7 MATR3 GNAI2 MBOAT2 MYCBP2 FBN2 WNK2 ORAI1 LMF2 ZNF652 CTDSPL PPP3CA GALNS THRAP3 TMEM98 TKT NUP88 ESCO1 CDV3 ACAD10 PPP3CC LMBR1 FLII SNCA CARM1 ACAA1 FASN NNT RPL24 CPNE1 TOP3A RSBN1L HACE1 TMEM40 NEURL4

Column: 12884_2021_3777_MOESM1_ESM.xlsx-Table_S3-Unnamed_7
Genes (103): SEC23B UBR4 LDB1 RHOA NAGPA GNB1 CLTC SPI1 ACACA EIF3I MX1 ALAS2 GLB1 UBE4B CNTNAP1 ITGB1 ACAA1 ESPL1 FASN ACTG2 NCOR2 NUP88 ATG2A CARM1 FADS1 SLC27A4 SPN RPS6KA4 ENO1 NOTCH3 PPP3CA ITGAL KDM3A SND1 DPYSL2 THBS3 MACROH2A1 NOTCH2 LAMB1 CHD8 RPL9 NCKAP1L RYR1 MCM6 CD37 GUSB NLRP1 MKNK2 PPP1R12A NCOA2 AGRN ACVR1 GSK3B GALNS PABPC1 NDUFB10 SIRT3 AXL MRC2 RPS27 EPAS1 NUP188 TOP3A ORAI1 COL6A5 CYBB RPL24 ST6GALNAC6 GBF1 MRPL28 MBOAT2 CNTFR NNT GNAO1 PRDX6 GPLD1 SHC1 GPS2 TKT COL4A1 PPP3CC DHDDS KRT19 CGA PRPF6 B2M HAGH ACSF3 VWF PFKFB2 TTI1 ITGB4 PHKG2 SAT1 CNOT3 UBE2K ELOVL1 CNOT6L PIKFYVE ALDOC SNCA SMARCC1 GNAI2
